Paper: PMC7384418
Source: Rummagene, which extracts columns of genes from supplementary tables. Genes are given as human symbols even where the study used another organism, and not in the table's order.

Column: main.nxml--Gene
Genes (7): COG2, COG8, COG4, COG6, COG1, COG7, COG5
